Paper: PMC5480153
Source: Rummagene, which extracts columns of genes from supplementary tables. Genes are given as human symbols even where the study used another organism, and not in the table's order.

Column: 13229_2017_147_MOESM3_ESM.xlsx-HubGenes_top10KME_VoineaguTD-M26
Caption: hub genes based on module membership for each module are reported in Additional file **3**  Module membership and hub gene information for each module. (XLSX 4890 kb)
Genes (10): TTC9C RPL6 ATP6V0C DHRS7B DNAJC19 SNCB ELMOD1 TCEAL6 ACOT8 SDHAF4

Column: 13229_2017_147_MOESM3_ESM.xlsx-HubGenes_top10KME_VoineaguTD-M3
Caption: hub genes based on module membership for each module are reported in Additional file **3**  Module membership and hub gene information for each module. (XLSX 4890 kb)
Genes (10): CNOT9 RPL6 TTC9C ACTR3B ELMOD1 TUSC3 CCNA1 SMYD3 GLRB ATP5MJ

Column: 13229_2017_147_MOESM3_ESM.xlsx-HubGenes_top10KME_VoineaguTD-M14
Caption: hub genes based on module membership for each module are reported in Additional file **3**  Module membership and hub gene information for each module. (XLSX 4890 kb)
Genes (10): TUBB3 ATP6V0D1 ACOT8 HSPBP1 SDHAF4 ASPHD2 SLC33A2 C1QTNF4 SYP ATP6V0C

Column: 13229_2017_147_MOESM3_ESM.xlsx-HubGenes_top10KME_VoineaguTD-M13
Caption: hub genes based on module membership for each module are reported in Additional file **3**  Module membership and hub gene information for each module. (XLSX 4890 kb)
Genes (10): LMTK3 EXOC7 PTPA CHD5 MAPRE3 ACTN1 ADAM11 TNK2 CHRD CACNA1A

Column: 13229_2017_147_MOESM3_ESM.xlsx-HubGenes_top10KME_VoineaguTD-M9
Caption: hub genes based on module membership for each module are reported in Additional file **3**  Module membership and hub gene information for each module. (XLSX 4890 kb)
Genes (10): CDS1 KCNMA1 RIMS3 PTGR3 NEDD4L KCNB1 MEF2C GFOD1 NCDN HYOU1

Column: 13229_2017_147_MOESM3_ESM.xlsx-HubGenes_top10KME_VoineaguTD-M1
Caption: hub genes based on module membership for each module are reported in Additional file **3**  Module membership and hub gene information for each module. (XLSX 4890 kb)
Genes (10): GNA12 HSDL2 PLTP SSPN ELOVL2 SLC44A2 SLC25A18 CYBRD1 HEPH SELENBP1

Column: 13229_2017_147_MOESM3_ESM.xlsx-HubGenes_top10KME_VoineaguTD-M24
Caption: hub genes based on module membership for each module are reported in Additional file **3**  Module membership and hub gene information for each module. (XLSX 4890 kb)
Genes (10): IFITM3 ZFP36 IFITM2 YBX3 GPR4 EMP1 MLKL DEPP1 CLIC1 GBP2

Column: 13229_2017_147_MOESM3_ESM.xlsx-HubGenes_top10KME_VoineaguTD-M27
Caption: hub genes based on module membership for each module are reported in Additional file **3**  Module membership and hub gene information for each module. (XLSX 4890 kb)
Genes (10): IFITM1 IFIT3 TAP1 IFI44L IFI35 OAS2 IFI44 TRIM21 ZC3HAV1 IRF7

Column: 13229_2017_147_MOESM3_ESM.xlsx-HubGenes_top10KME_VoineaguTD-M12
Caption: hub genes based on module membership for each module are reported in Additional file **3**  Module membership and hub gene information for each module. (XLSX 4890 kb)
Genes (10): HCST AIF1 WAS C1QB TYROBP CYBA FYB1 SLC2A5 C1QC LCP1

Column: 13229_2017_147_MOESM3_ESM.xlsx-HubGenes_top10KME_VoineaguTD-M25
Caption: hub genes based on module membership for each module are reported in Additional file **3**  Module membership and hub gene information for each module. (XLSX 4890 kb)
Genes (10): RPS15A RPL21 RPL23A RPS3A RPL30 RPL27 RPL39 RPL26 COMMD6 RPL27A

Column: 13229_2017_147_MOESM3_ESM.xlsx-HubGenes_top10KME_VoineaguASD-M26
Caption: hub genes based on module membership for each module are reported in Additional file **3**  Module membership and hub gene information for each module. (XLSX 4890 kb)
Genes (10): DNAJC19 PGAM1 UBE2E3 RPL6 ENSA EOLA1 C1QTNF4 UQCRFS1 COPS4 FBXO3

Column: 13229_2017_147_MOESM3_ESM.xlsx-HubGenes_top10KME_VoineaguASD-M3
Caption: hub genes based on module membership for each module are reported in Additional file **3**  Module membership and hub gene information for each module. (XLSX 4890 kb)
Genes (10): HMGCLL1 PAK5 NELL1 SYNGR3 FERRY3 DDX10 PPP3CB ELMOD1 PCMT1 PAK1

Column: 13229_2017_147_MOESM3_ESM.xlsx-HubGenes_top10KME_VoineaguASD-M14
Caption: hub genes based on module membership for each module are reported in Additional file **3**  Module membership and hub gene information for each module. (XLSX 4890 kb)
Genes (10): FBXO3 HMGCLL1 PIAS2 GABRA5 CD200 RPL6 ACTR3B FKBP1B C1QTNF4 CLSTN3

Column: 13229_2017_147_MOESM3_ESM.xlsx-HubGenes_top10KME_VoineaguASD-M13
Caption: hub genes based on module membership for each module are reported in Additional file **3**  Module membership and hub gene information for each module. (XLSX 4890 kb)
Genes (10): ADAM11 GALNT9 PNMA3 CNNM1 SLC9A1 MAST1 CARMIL2 RAPGEFL1 ST3GAL3 NEFL

Column: 13229_2017_147_MOESM3_ESM.xlsx-HubGenes_top10KME_VoineaguASD-M9
Caption: hub genes based on module membership for each module are reported in Additional file **3**  Module membership and hub gene information for each module. (XLSX 4890 kb)
Genes (10): FBXO31 ENPP5 NUDCD3 ABCC5 FAM81A HSPA12A ZC3H12B DNM1 CHERP SYNJ1

Column: 13229_2017_147_MOESM3_ESM.xlsx-HubGenes_top10KME_VoineaguASD-M1
Caption: hub genes based on module membership for each module are reported in Additional file **3**  Module membership and hub gene information for each module. (XLSX 4890 kb)
Genes (10): AK3 SASH1 RAB31 LPP TBL1X CYBRD1 EFCAB14 ALDH7A1 PSAT1 ADD3

Column: 13229_2017_147_MOESM3_ESM.xlsx-HubGenes_top10KME_VoineaguASD-M24
Caption: hub genes based on module membership for each module are reported in Additional file **3**  Module membership and hub gene information for each module. (XLSX 4890 kb)
Genes (10): YBX3 SLC39A1 TAGLN2 MSN TIMP1 LGALS3 CLIC1 GBP2 SRGN ACSL5

Column: 13229_2017_147_MOESM3_ESM.xlsx-HubGenes_top10KME_VoineaguASD-M27
Caption: hub genes based on module membership for each module are reported in Additional file **3**  Module membership and hub gene information for each module. (XLSX 4890 kb)
Genes (10): PSMB8 PARP14 IFI35 XAF1 IFI44 IRF7 PARP9 PARP12 IFIT3 OAS2

Column: 13229_2017_147_MOESM3_ESM.xlsx-HubGenes_top10KME_VoineaguASD-M12
Caption: hub genes based on module membership for each module are reported in Additional file **3**  Module membership and hub gene information for each module. (XLSX 4890 kb)
Genes (10): ITGB2 CYBA HCK FCER1G CD37 PTPN6 PARVG HAVCR2 TYROBP DOCK2

Column: 13229_2017_147_MOESM3_ESM.xlsx-HubGenes_top10KME_VoineaguASD-M25
Caption: hub genes based on module membership for each module are reported in Additional file **3**  Module membership and hub gene information for each module. (XLSX 4890 kb)
Genes (10): UXT RPS2 RPL19 RPL39 RPS15A RPL18A FAU RPL30 RPS13 RPL27A

Column: 13229_2017_147_MOESM3_ESM.xlsx-HubGenes_top10KME_GuptaTD-M26
Caption: hub genes based on module membership for each module are reported in Additional file **3**  Module membership and hub gene information for each module. (XLSX 4890 kb)
Genes (10): CCM2 PODXL2 SH3KBP1 PRR7 ARHGEF4 C1QTNF4 KCNK12 SAFB SCAND1 PCSK1N

Column: 13229_2017_147_MOESM3_ESM.xlsx-HubGenes_top10KME_GuptaTD-M3
Caption: hub genes based on module membership for each module are reported in Additional file **3**  Module membership and hub gene information for each module. (XLSX 4890 kb)
Genes (10): PACSIN1 CEP170B NELL2 DYNC1I1 PGBD5 RTN1 KALRN STXBP1 DLG3 SLC8A2

Column: 13229_2017_147_MOESM3_ESM.xlsx-HubGenes_top10KME_GuptaTD-M14
Caption: hub genes based on module membership for each module are reported in Additional file **3**  Module membership and hub gene information for each module. (XLSX 4890 kb)
Genes (10): EXTL1 SST CYP46A1 SVOP STK32C CTXN1 MEIS3 RTBDN ITPKA GRIK5

Column: 13229_2017_147_MOESM3_ESM.xlsx-HubGenes_top10KME_GuptaTD-M13
Caption: hub genes based on module membership for each module are reported in Additional file **3**  Module membership and hub gene information for each module. (XLSX 4890 kb)
Genes (9): SEZ6L2 NGEF DDX24 RTN4R ATP13A2 CLSTN3 GRIN1 SYT3 GBF1

Column: 13229_2017_147_MOESM3_ESM.xlsx-HubGenes_top10KME_GuptaTD-M9
Caption: hub genes based on module membership for each module are reported in Additional file **3**  Module membership and hub gene information for each module. (XLSX 4890 kb)
Genes (10): SLC6A17 KIAA0513 ATP2B3 CNTNAP1 YWHAG RNF26 INA RAB6B SYNGR1 EPB41L1

Column: 13229_2017_147_MOESM3_ESM.xlsx-HubGenes_top10KME_GuptaTD-M1
Caption: hub genes based on module membership for each module are reported in Additional file **3**  Module membership and hub gene information for each module. (XLSX 4890 kb)
Genes (10): TSC22D4 CSRP1 S100A16 ALDH1L1 PLXNB1 FAM107A S100B CD81 MT2A SDC4

Column: 13229_2017_147_MOESM3_ESM.xlsx-HubGenes_top10KME_GuptaTD-M24
Caption: hub genes based on module membership for each module are reported in Additional file **3**  Module membership and hub gene information for each module. (XLSX 4890 kb)
Genes (10): NUPR1 DHRS3 HSPB1 IFITM2 FCGR2A VAMP5 RPL18 TIMP1 CD81 IFITM3

Column: 13229_2017_147_MOESM3_ESM.xlsx-HubGenes_top10KME_GuptaTD-M27
Caption: hub genes based on module membership for each module are reported in Additional file **3**  Module membership and hub gene information for each module. (XLSX 4890 kb)
Genes (10): TMT1A VAMP5 NPC2 RPL18 AGTRAP RPS11 RPS19 RHOC MT2A CD81

Column: 13229_2017_147_MOESM3_ESM.xlsx-HubGenes_top10KME_GuptaTD-M12
Caption: hub genes based on module membership for each module are reported in Additional file **3**  Module membership and hub gene information for each module. (XLSX 4890 kb)
Genes (10): C1QC C1QA CD74 CSF1R LAPTM5 LAIR1 C3 TMEM119 LAT2 HCK

Column: 13229_2017_147_MOESM3_ESM.xlsx-HubGenes_top10KME_GuptaTD-M25
Caption: hub genes based on module membership for each module are reported in Additional file **3**  Module membership and hub gene information for each module. (XLSX 4890 kb)
Genes (10): RPL27A FAU RPL32 RPL12 UBA52 MYL6 RPS11 RPS12 RPL36 RPL35A

Column: 13229_2017_147_MOESM3_ESM.xlsx-HubGenes_top10KME_GuptaASD-M26
Caption: hub genes based on module membership for each module are reported in Additional file **3**  Module membership and hub gene information for each module. (XLSX 4890 kb)
Genes (10): VPS37B TRPC4AP SLC39A3 IGSF21 PCSK1N CLTB PODXL2 CTXN1 GMDS PRR7

Column: 13229_2017_147_MOESM3_ESM.xlsx-HubGenes_top10KME_GuptaASD-M3
Caption: hub genes based on module membership for each module are reported in Additional file **3**  Module membership and hub gene information for each module. (XLSX 4890 kb)
Genes (10): CEP170B SLC8A2 PGBD5 CALM3 STXBP1 NELL2 DOCK3 LNX1 TOLLIP KCNH2

Column: 13229_2017_147_MOESM3_ESM.xlsx-HubGenes_top10KME_GuptaASD-M14
Caption: hub genes based on module membership for each module are reported in Additional file **3**  Module membership and hub gene information for each module. (XLSX 4890 kb)
Genes (10): SVOP CGREF1 STK32C KCNJ4 C1QTNF4 MARCHF4 NNAT HSPBP1 NGEF MAP1LC3A

Column: 13229_2017_147_MOESM3_ESM.xlsx-HubGenes_top10KME_GuptaASD-M13
Caption: hub genes based on module membership for each module are reported in Additional file **3**  Module membership and hub gene information for each module. (XLSX 4890 kb)
Genes (10): SPTBN4 SYT3 CACNB1 CHGB ATP13A2 PCSK2 RAB40C AP3B2 HECW1 SPTBN2

Column: 13229_2017_147_MOESM3_ESM.xlsx-HubGenes_top10KME_GuptaASD-M9
Caption: hub genes based on module membership for each module are reported in Additional file **3**  Module membership and hub gene information for each module. (XLSX 4890 kb)
Genes (10): INA SLC6A17 UNC13A SLC12A5 KALRN EPHA4 VSNL1 CNTNAP1 KIAA0513 SV2B

Column: 13229_2017_147_MOESM3_ESM.xlsx-HubGenes_top10KME_GuptaASD-M1
Caption: hub genes based on module membership for each module are reported in Additional file **3**  Module membership and hub gene information for each module. (XLSX 4890 kb)
Genes (10): NHERF1 FTL TRIP6 DBI DHRS3 ACADVL ITPKB PBXIP1 ATP6V0E1 TSC22D4

Column: 13229_2017_147_MOESM3_ESM.xlsx-HubGenes_top10KME_GuptaASD-M24
Caption: hub genes based on module membership for each module are reported in Additional file **3**  Module membership and hub gene information for each module. (XLSX 4890 kb)
Genes (10): TNFRSF1A EMP3 DEPP1 TAGLN2 IFITM2 CLIC1 ANXA2 TIMP1 MVP S100A9

Column: 13229_2017_147_MOESM3_ESM.xlsx-HubGenes_top10KME_GuptaASD-M27
Caption: hub genes based on module membership for each module are reported in Additional file **3**  Module membership and hub gene information for each module. (XLSX 4890 kb)
Genes (10): IRF7 IFI35 PSMB9 PARP9 TNFRSF1A BST2 PARP14 XAF1 PLSCR1 PSMB8

Column: 13229_2017_147_MOESM3_ESM.xlsx-HubGenes_top10KME_GuptaASD-M12
Caption: hub genes based on module membership for each module are reported in Additional file **3**  Module membership and hub gene information for each module. (XLSX 4890 kb)
Genes (10): LCP1 SERPINA1 TYROBP PARVG CD14 FPR1 ABI3 S100A11 LAPTM5 FCER1G

Column: 13229_2017_147_MOESM3_ESM.xlsx-HubGenes_top10KME_GuptaASD-M25
Caption: hub genes based on module membership for each module are reported in Additional file **3**  Module membership and hub gene information for each module. (XLSX 4890 kb)
Genes (10): RPL36 RPL27A RPS19 RPS15A RPL27 RPS11 RPL12 RPL35A SSR4 FAU
